Paper: PMC12863592
Source: Rummagene, which extracts columns of genes from supplementary tables. Genes are given as human symbols even where the study used another organism, and not in the table's order.

Column: shk-65-226-s001.pdf-2-Unnamed_1
Genes (10): ACTG1 B2M HPRT1 ICAM1 IL10 IL6 MMP8 NOS3 SELE SOD2

Column: shk-65-226-s001.pdf-2-Unnamed_2
Genes (12): ACTG1 CDC73 CXCL8 EPO ICAM1 MMP8 NOS3 RPL13A SELP THBD THPO TIMP1

Column: shk-65-226-s001.pdf-2-Tissue
Genes (10): ACTG1 CDC73 HMOX1 ICAM1 IL10 MMP8 NOS3 RPL13A TIMP1 TLR9

Column: shk-65-226-s001.pdf-2-Unnamed_3
Genes (13): ACTG1 ALOX5 B2M CXCL8 EPO HMOX1 HPRT1 ICAM1 IL6 MMP8 NOS3 THPO TIMP1
